Source: Rummagene, which extracts columns of genes from supplementary tables. Genes are given as human symbols even where the study used another organism, and not in the table's order.

Genes (193): DGKZ, CTLA4, ARID4B, CD200R1, ITGAE, PRDX6, SAMSN1, FKBP1A, IFI27, BHLHE40, CHST12, PDE3B, WHRN, BATF, APOBEC3C, LAT, PLAAT3, EOMES, CBLB, PAM, ITGA4, RAB1B, CD8A, SMIM43, GIMAP4, PSTPIP1, SERP2, GNLY, CD38, IFI27L2, CD82, SIRPG, FABP5, TIGIT, TNIP3, MSN, CLEC2B, CD3E, CD2, CCL4, GALNT1, ACP5, VCAM1, SLA2, CXCL13, SYT11, LSP1, DUSP2, CD8B, FASLG, CSF1, SH2D2A, CRTAM, PARK7, SCAMP2, CFLAR, CD7, ANXA5, RABAC1, ETS1, CCL5, IFNG, F2R, RNF19A, APOBEC3G, GZMA, SH2D1A, IL2RG, LYST, TOX, ARAP2, SAMD3, CD3G, APMAP, RAB27A, PKM, CD3D, B3GNT2, DRAP1, PHLDA1, TRAT1, PAG1, NKG7, INPP4B, NELL2, DOK2, CXCR3, EOLA2, PLAAT4, ZBTB1, TANK, COTL1, THEMIS, PDE4D, SLF1, LITAF, LCK, ITGB2, SIT1, SPN, RBPJ, CTSW, CCL3, PGAM1, ITGAL, SLAMF7, PTPRJ, DTHD1, CDK2AP2, SURF4, STX11, SNAP47, RUNX3, PPDPF, TNFRSF1B, PTPN22, HCST, IL2RB, ABI3, PTPRCAP, MT1F, HAVCR2, PRDM1, PRKCH, EVL, PRR5L, HLA-A, IFITM2, GZMH, TTN, ADGRE5, ARPC5L, BPGM, CLIC1, SLA, ALOX5AP, HNRNPLL, CXCR6, TNFSF4, CTSC, FXYD2, NCOR2, TNFSF9, VPS37B, PRF1, NAB1, PECAM1, NDFIP2, SYTL3, CCL4L2, PDCD1, FYB1, WNK1, GAPDH, EXOSC9, DUSP4, IFI6, CLEC2D, BICDL1, GZMB, CD27, OASL, FYN, CCR5, HLA-B, GTPBP8, GZMK, CST7, TSC22D1, TNFRSF9, ITM2A, IKZF3, ADGRG1, HLA-C, AKNA, LAG3, AFAP1L2, IGFLR1, CLDND1, ANXA6, SEMA4A, PTMS, ITGA1, ITGB7, JAKMIP1, CD96, ITM2C, ACTN4, GALM, CMC1, PCSK1N, CCND2, IFITM1
Column: 41467_2021_21043_MOESM10_ESM.xlsx-Supplementary_Data_7-Supplementary_Data_7_Cluster_siganture_genes_Top_Rank_200
Caption: based on the top 200 differentially expressed genes among all cell subsets (Supplementary Data **7**)  Supplementary Data 7

Genes (192): UCP2, RGS1, DUSP4, YWHAB, RHOG, CACYBP, FRMD4B, PAK2, MRPS6, SUMO2, CCR6, UXS1, STING1, FXYD5, TNFRSF18, CCNG2, CIMAP1B, PTP4A3, PHTF2, GRSF1, PBX4, IL6ST, SNX9, PFN1, JPT1, TNFRSF9, PLIN2, IKZF2, CMTM7, CTSC, PTTG1, RPS27L, SIRPG, PBXIP1, LGALS1, LEF1, ARPC1B, CD7, THEM4, LCP2, TMSB10, TIGIT, ETV7, IL21R, SYNGR2, TIFA, ARID5B, LCK, BATF, PRDM1, IL2RA, CD2, CD5, GCNT1, PMAIP1, IFI6, SPOCK2, SPATS2L, MAT2B, CTLA4, NCF4, GALM, PELI1, ITK, NIBAN1, HNRNPLL, REXO2, DOK2, ACTB, F5, NDUFV2, TNFRSF25, LTA, ZC3H12D, RGS10, NINJ1, PGAM1, CXCR6, ARL6IP5, HSPB1, ACTG1, ICOS, PPM1G, SLAMF1, GADD45A, UGP2, TNIP1, TBC1D4, GLRX, SOD1, IL2RG, EPSTI1, FAS, TNIK, GAPDH, MAGEH1, OAS1, LTB, CD4, IFNAR2, CORO1B, RHOC, SAT1, RTKN2, SKAP1, PRDX1, S100A4, CUL9, GMFG, JAK1, CARD16, TNFRSF4, GBP2, PHLDA1, IKZF4, STAM, CD27, LAIR2, CSK, TRAF1, AQP3, IL1R2, LAYN, IL1R1, TUBB, MAF, CREM, CALM3, DNPH1, TRAF3, PKM, RAP1A, TTC39C, PHACTR2, PMVK, CNIH1, HTATIP2, GATA3, LIMA1, NDFIP1, ZBTB38, GK, CD247, PIM3, ISG15, SAMHD1, CFLAR, IL32, PIM2, BCL2L1, TYMP, IL2RB, SH2D2A, MAL, COX5A, BIRC3, IL18R1, NAMPT, DUSP16, MYL6, BBLN, CUTA, HAPLN3, CCND2, SOX4, SATB1, PRDX2, SIT1, CCM2, FKBP1A, CRADD, SELL, STAT1, IL12RB2, ENO1, SDF4, RORA, FOXP3, LAT, BCL3, ATOX1, CD28, ARHGDIB, CCR8, RHBDD2, TSPAN5, TNFRSF1B, FBLN7, RANBP1, GBP5, WDR1, HPGD
Column: 41467_2021_21043_MOESM10_ESM.xlsx-Supplementary_Data_7-Unnamed_1
Caption: based on the top 200 differentially expressed genes among all cell subsets (Supplementary Data **7**)  Supplementary Data 7

Genes (199): GABARAPL2, LY75, RAB8B, CIMAP1B, UBD, VIM, REL, NR4A3, RAB10, BLVRA, IL1B, EBI3, CREG1, ACTN1, NAP1L1, HLA-DPA1, GPR183, PNRC1, POGLUT1, CDKN1A, TRIP10, SERPINF1, CXCL8, RALA, TBC1D4, HLA-DRA, CD86, TMEM176B, GRINA, IL13RA1, TIMP1, CSF2RA, BCL2L14, ZBTB10, HLA-DQA2, AOC1, ETV3, CD1E, PTMS, GPR137B, CCR7, CMTM6, CXCL9, CST3, CRLF2, KDM2B, SPINT2, CD74, RHOC, SERPINB1, IER5, ICAM1, GADD45A, TNFAIP2, GSN, DUSP5, PFN1, IFI30, MGLL, CALCRL, RFTN1, TRAF1, MARCKSL1, LAMP3, ACTG1, TNFSF13B, SEC61B, VMO1, LIMCH1, RAC1, IFITM3, CFLAR, NET1, CD83, TVP23A, CCL19, BCL2A1, LAD1, SLCO5A1, ATF5, TMSB10, CD200, GPR157, IRF8, NRP2, NECTIN2, VOPP1, SOD2, IER3, IDO1, LGALS2, RELB, ACTB, RAMP1, ARRB2, ALDH2, SAT1, LSP1, TUBA1C, LRRFIP2, PTPN1, PHLDA2, CSF2RB, S100A10, HMGN3, ACHE, TSPAN13, CERS6, FLT3, IL15, CTSH, PEA15, TXN, NPC2, RPS27L, GSTP1, CXCL16, ANXA2, SINHCAF, LAP3, NINJ1, NFKBIA, COXFA4L3, RASSF4, TUBB, MYO1G, ARHGAP10, MARCKS, IL4I1, CD40, CYRIA, RAB9A, LGALS1, KYNU, FTH1, CCL17, TBC1D8, CCDC88A, TFPI2, SPI1, PPA1, TMEM176A, TUBB6, BIRC3, CSTA, ID2, CLPTM1, GRSF1, DAPP1, CCL22, CD80, WARS1, BASP1, PLAAT3, MALT1, NABP1, G0S2, HLA-DPB1, ETV6, NFKB1, ATF3, GRN, PAK1, SLC7A11, ANXA6, KLF4, ATOX1, SYNGR2, NCCRP1, CEP350, HLA-DQB1, HLA-DQA1, MAFF, CTSZ, HCK, CXCL10, CLIC2, GPX4, TRAFD1, MAP3K13, KIF2A, MTHFD2, NUB1, SERPINB9, DAPK1, S100B, FSCN1, HLA-DQB2, TYROBP, HLA-DRB1, MYL6, TYMP, PLEK, GNG5, CFP, HLA-DRB5, LYZ, LGALS9, TMEM14C
Column: 41467_2021_21043_MOESM10_ESM.xlsx-Supplementary_Data_7-Unnamed_2
Caption: based on the top 200 differentially expressed genes among all cell subsets (Supplementary Data **7**)  Supplementary Data 7

Genes (1428): GNG5, CLIC4, RPA1, AP2S1, MPC1, RRBP1, CD79A, SNRPG, RPL39, PNRC1, P2RX5, P4HB, TOX, EEF1A1, PLAAT3, IGF1R, BCAT1, CPNE3, GRHPR, NEIL1, AIF1, HNRNPA2B1, ELK3, KIFC1, POLR2G, CD37, SPATS2, NDUFA12, CENPN, PNISR, TRADD, MCM7, ATP6V0D1, ANXA6, MT-CO3, ATAD5, PLEKHF2, ADRM1, TRAF4, CREB3L2, TSPAN3, LSM6, TUBB2A, PTK2, CYFIP2, TMEM107, KHDRBS2, EIF3M, GABARAPL2, RBX1, P2RY14, TYMS, CYRIB, GUCD1, NUCLEOLIN, DDX3Y, RPS4Y1, PGLS, SHMT2, MAGOH, CENPK, SH3BGRL3, SYNCRIP, SEC24A, AFF3, FKBP1A, FXYD1, PPP1CA, MCM4, SNRPD1, UBE2A, TSPAN13, WDR45, RPS5, FGR, FCER2, SCARB2, APPL1, SASH3, RNASEH2C, TMEM256, CAT, LAIR1, AGPAT5, IFI27L2, TXNDC17, POLR2J, TFDP1, PCDH9, RPSA, MT-ND4, HNRNPK, NDUFA13, PTPN6, BLK, YIF1A, MAN1A1, UQCRB, AQP3, SSBP2, COL19A1, ERGIC3, BRK1, RTRAF, HSD17B8, DCP2, IL21R, BTF3, CD59, MRPS24, FCRL5, GET3, ITGB2, ELOB, RFC1, ACTR3, GYG1, SUMO2, CCNB1, ITSN2, LRRK1, SUMO1, RPL6, HSPA13, EAF2, MAD2L1, NDUFB5, RPL5, TXNL1, TPX2, RPL34, RPIA, EIF3H, CD320, FNDC3B, PSME1, RPL18, VEZT, MAP1LC3B2, ID2, NDUFB6, PSMB3, RBBP4, NUDT1, RPL41, LAMTOR5, GRSF1, SYPL1, DGKD, UFM1, DCAF12, NDUFB4, NCOA7, SGO1, MIF, PEBP1, GPR137B, RSRP1, ASB13, SSH2, TPD52, RBL2, POLR2L, PLPP5, EIF3A, RNGTT, PSMB6, SDHC, FANCA, NOP53, MILR1, RPS17, HAUS1, MTCH2, KCNA3, PYCR1, SLC38A11, LGMN, RPL29, RUBCNL, EPS15, ZFAND4, SPCS2, RPRD1B, TIMP1, UAP1, EIF4B, SNRPE, S1PR2, EBI3, LY86, PGM3, NDUFV2, LNPEP, ETFA, SET, RPS6, CSTB, DNAJC11, CDCA7, MLEC, PIM1, SEMA4A, SNX2, UHRF1, SEC11A, BCL7A, FAM76B, SDCBP, ELOC, MRPL51, CELF2, RPL13A, MRPL28, EIF5A, FCRLA, TAF15, MDH2, EIF4A2, CENPH, IL4R, PCBP2, CLN6, COPB2, RBM6, LIMS1, FIS1, TRA2B, TIMM17A, IQGAP2, ZNF669, CLTA, HDAC9, SYVN1, PSAP, CAV1, RPL10A, ANKRD28, ARLN, CHEK1, DNMT1, IGLL5, SLBP, EIF4A1, CCND2, SSR1, IKBKE, HNRNPF, UBA5, NCAPH, MCM2, DCK, HDAC1, XKR6, CHID1, CCDC32, BIRC5, KNL1, WAS, TROAP, H1-2, SEC63, OPN3, OST4, DARS1, AP3S1, PFKL, ATP5MK, EWSR1, TOP1, RASD1, PDIA4, LRRC59, NUF2, STAT2, PPP2R1A, DNAJC9, CCDC69, RPS3A, FGD6, MSI2, ATP5MC1, EIF4H, MCM6, MTDH, ATP5ME, SF3B5, TENT5A, BCL2L12, ATP8A1, CLIC1, ISOC2, SND1, MTSS1, TOMM22, TSTD1, BPTF, RPN1, UBE2E1, SLC39A7, LRCH3, ARSA, SFT2D1, LSM2, KIF22, TACC1, HDAC7, NAA80, LSM5, RPA3, PSMA6, SMIM14, PSMB1, GALNT2, RPL22, MRPS14, POMP, CAMP, WIPI1, LGALS13, HADHA, GNG2, CCNA2, SLC38A1, GTF3A, UBE2I, FOXP1, HLA-DRB5, DAAM1, SNX29, ACADM, KIF20B, GMNN, MICOS10, CNIH1, CD52, SHCBP1, AMD1, NET1, COX7B, ATOX1, TIMM8B, TAGLN2, HCK, CBX3, RCSD1, TBCA, MTF2, COX7A2L, ATP6V1E1, PXK, DNAJB11, ZNF706, SYK, NUFIP2, UQCRQ, SRP14, EZH2, MEF2B, PAPSS1, SESN1, ILF3, WDR83OS, PDXK, GGH, MZT2B, BACE2, YBX3, GCNT2, PRPF38A, COPE, IMPDH2, H2AC14, UBXN4, RAB11A, RHEX, SEL1L, FYTTD1, CCDC18, SPN, RPL37, RPS27L, ANAPC11, ZBTB1, ADD3, ACTR2, SELENOH, CLEC17A, TSG101, CNN2, MRPL15, MSH6, ELL3, PLEKHA1, TERF2IP, TIMM10, MCM5, ANXA5, CENPW, TMEM167A, DCTN3, SEC14L1, SH3BP5, GCSAM, CPNE5, TUBB3, AKIRIN2, MYL6, BAK1, UBR5, PDZD11, ALOX5, HLA-DMA, ARPC5, GUSB, PMVK, GLRX3, CLMB, JSRP1, PPIA, TMEM258, CASP3, ZNF318, XRCC6, APLP2, GOT2, LDHA, HSD17B12, APOBEC3G, TPM3, CCDC126, MS4A1, DNM2, SERPINB1, CCR4, ICAM2, P2RY8, VAMP8, IL12RB1, PCED1B, IER3, RPN2, MCM3, CTSD, DERL1, DDX39A, DDT, EIF3D, KLHL6, MT-ND1, ACTB, RPL36AL, YWHAZ, MRPL36, SURF4, ERN1, RRM1, RAMAC, OLA1, RPS23, EDEM2, GLRX2, MDH1, HNRNPC, ARF1, SRP54, NUP37, PABPC1, MYCBP, RGS10, ACADVL, SMC4, CCND3, BLCAP, SEC61G, SEPTIN2, UBL5, HVCN1, SPC25, CLEC2B, BCL11A, ATP5MG, FCRL3, NCAPG, S1PR4, DNAJC10, PRDM2, PA2G4, CD1C, CCDC88A, A4GALT, PRELID1, TP53INP1, DUSP22, SYNE2, RFXANK, ABRACL, ATP5MF, H2AZ2, DNAAF1, GGA2, DBI, PTP4A2, PPA1, NHERF1, EDEM3, PPP1R7, TBC1D10C, PRDM11, GYPC, CD63, EVI2B, PTPRC, TAGAP, SLC50A1, TUFM, NFKBID, CCS, SAE1, COA3, TXNIP, PPP1CC, CXXC5, HSPA6, VRK1, MCUR1, ADAM19, LMNB1, AKR1A1, HMGB1, IFNAR2, NDUFAF3, BCL6, GNG10, DERL2, NDUFB3, SRSF9, RUVBL2, TK1, SNX31, NPM1, NANS, ATP2B1, DNAJC1, ALG5, VSIR, PSAT1, TRAPPC1, NACA, SMIM20, CCL4L2, SUSD3, RB1, COX6C, VASP, STT3A, RPL23, TMEM59, DPYD, PIM3, REXO2, PSMB10, BANF1, MRPL4, CD40, BUB3, HES1, GTSE1, RLF, DCPS, CEP128, HMGN2, LCP1, CD79B, H2BC11, EDF1, NUTF2, CSNK2B, ACY3, ANK1, CANX, CUTA, PCNA, TCEA1, MYL12B, MIS18BP1, TXNL4A, HS3ST1, IRAG2, LAPTM5, MPST, KLF4, ITGB7, S1PR1, SPCS3, NDC80, B4GALT3, NIBAN3, SLC25A3, MRPL13, CCR10, UBR7, PCLAF, NME1, RAB3A, CCT5, VDAC1, IFI27L1, HHEX, JUP, SPCS1, CHCHD2, FDX1, COMMD4, TMEM208, ARF5, EHMT1, ASF1B, SSR2, VPS29, NDUFB11, MAP1B, CAPZB, ALOX5AP, LSM10, LSP1, GAPT, CCNB2, GSTO1, IRF2BP2, RPS9, HDIP1, HIPK2, HSDL2, DPEP2, PLK2, CCDC167, HLA-DQA2, IL2RG, AFF2, EDEM1, NBEAL1, ZNF581, ISCU, IFIT5, YWHAQ, S100A6, BMP8B, SKA2, CCT6A, LIMD2, RAD21, SRPRB, ADARB1, TRAM1, PTS, CDC20, SNX5, DBNDD1, RPS14, GMDS, OGG1, ACSS1, DUSP14, AK2, PSMB2, CCL3, CLINT1, DGUOK, SMS, NONO, LSM8, HPGD, CCL4, LILRB1, ERH, SIVA1, RPL37A, BTLA, HAT1, MGAT1, LAT2, RPS7, SELENOS, MBD4, ELP6, CHST12, LCK, GABPB1, MKI67, COPG1, COX17, PHF6, MEI1, YWHAB, PRMT2, RGS14, GORASP2, SLC38A10, ILK, SELPLG, EHD4, IGF1, SNRPB2, OSTC, MTPN, ERLEC1, CKS1B, FEN1, CHIC2, TMEM140, NDUFC1, ANP32E, SPRED2, HLA-DRB1, BIRC3, HELLS, TMED9, ANP32B, FCRL2, RAP1B, ARHGDIB, GPR160, AP3B1, UBE2E2, PPP1R14A, TNFRSF17, PTTG1, CDCA3, BLOC1S2, HMMR, BNIP3, ATP5F1B, PLEK, PLP2, KLF13, RPS19, H1-10, HLA-DPA1, TIMM13, SDF2L1, VDAC2, TOP2A, LBR, CCNC, CPSF6, HIBCH, TRNAU1AP, SC5D, SERP1, MMADHC, CDKN2C, RACGAP1, CCDC85B, CYC1, DECR1, ATF5, ATP5PB, HMGN1, USP22, ATP5PF, SEPHS2, SNAI1, PAICS, CDCA2, MRPL37, NDUFB7, SMC1A, HOPX, TSLIG1, CYBA, LYPLAL1, ARPC3, LGALS14, KHDRBS1, SPIB, UCP2, DERA, KIAA0040, GLCCI1, FKBP2, LOC102724971, FBH1, LRPAP1, GLRX, UBE2V1, CFL1, GHITM, DSTN, ANXA2, MT-ATP8, PARK7, EMP3, RPL35, H2AC8, SRA1, RBM39, MRPL52, PSIP1, UBE2D3, MT-CO2, SH3KBP1, COXFA4, H2AC13, PSMD9, VGLL4, MYO1G, YIF1B, DBNL, SYNGR2, MT-ND6, CDK1, MYDGF, BACH2, LYPLA1, THOC7, RASL11A, CDT1, SMDT1, DEF8, PSMA4, FNDC3A, RFTN1, CLSPN, ACKR5, CSGALNACT1, CALU, RAD51AP1, ADA2, ATP5MJ, DNAJC15, BSCL2, TXNDC15, PTCH2, RPS8, RPL13, ZNF737, UCHL1, ANXA4, PSMA7, RPL27, HMCES, C1orf162, UBE2G1, PRDX6, PRKCB, SLC17A9, PLD4, UBE2C, PFN1, XPNPEP1, ATP5F1E, STT3B, GNL3, UFC1, CDV3, PKM, CD180, MRPS6, ARPC4, SEC61A1, IER3IP1, SKAP1, SF3B6, NIBAN1, CBX5, STX7, MARCHF11, FDPS, APIP, ARFGAP3, RRM2, CARHSP1, PERP, PDGFD, GSAP, SNRPB, MTMR14, ZEB2, ITGAE, RPL9, MT-CYB, VAV3, RPL3, PDIA5, SCARB1, HSD17B10, CRELD2, PTPRCAP, SWAP70, EIF2S3, CD22, RRP7A, RAB1B, CENPM, SRP72, SATB1, PPP2CA, COPZ1, TECR, HINT1, XRCC5, BIN1, TSPO, IAH1, SNRNP25, TWF2, PHPT1, GDI2, SNRPC, COX8A, ABI1, CHPF, NCLN, PARM1, AICDA, RPL7A, KMT2E, TSPAN31, COX7A2, ALDOA, EIF3E, ARL4A, SIL1, GCNT1, PRDX3, GMPPB, CADM1, NUCB1, COX5B, FKBP3, CHMP2A, OTULIN, HNRNPR, NAP1L1, SERPINA9, RAB3GAP2, KGD4, RCC1, XRN1, CENPF, BLOC1S1, MCTS1, ADK, HNRNPM, CHMP4B, NDUFA11, HDLBP, DHRS9, SAR1B, STOML2, PSMD14, ATP6V0E1, SLC7A5, PPP1R18, CYB5A, NPIPA1, LGALS3, DENND6B, TPGS2, CPNE1, FLOT2, MAN2B1, CDCA5, RPS18, TASOR2, HPRT1, CCT8, GGNBP2, PAX5, MYBL1, VPREB3, HMGB3, CD200, NUDT21, DDX5, RPS11, TMT1A, SORL1, GRB2, UQCRFS1, MPC2, NOP9, EEF1D, BRWD1, LIME1, LSM14A, SLC2A5, RPL21, SNX3, MT-ND5, MBNL1, ATP5MC3, PMPCB, LIMS2, BLOC1S6, RGS13, CLEC2D, UQCRH, NUGGC, BIK, PDK1, LDHB, LMAN1, HNRNPD, CALHM6, BTK, GSPT1, COX4I1, ATP5MC2, TLE5, AURKAIP1, CDK4, MAPRE2, CD74, DNAJC3, HSPA2, ARHGDIA, NSMCE1, FCMR, SP140, HSBP1, PRDX2, ATP5F1C, DDOST, C1QBP, DTYMK, CYB561A3, SRM, MT-ND3, MANF, NGRN, RNF139, CMC2, HM13, NR1H2, NSD2, UBE2D2, KIF2C, CARD16, BID, POU2F2, GPAA1, ARHGEF7, PER1, LSM3, CSK, SMARCA4, GGCT, CDKN3, HMGB2, PRDX5, ABCB9, H2AC17, MYBL2, CCR2, TMED8, COX6B1, SDF4, GPR15, EEF2, JDP2, YBX1, RPL15, ETS1, TXNDC11, PKMYT1, IFI30, ANAPC15, NDUFA1, PLEKHA2, EPRS1, DEDD2, NDUFS7, PSMD11, SHKBP1, RGS18, GINS2, GPI, HTR3A, UBE2T, DOP1B, COX6A1, RPL26L1, VNN2, CORO1A, SLC38A5, KCNK6, SLC25A6, SHISA5, MARCHF1, CENPE, CDCA7L, TRIB1, MFF, SEMA4B, RAC2, EIF2S2, RP9, SUGCT, SNRPA, SNRPF, SLC44A1, PLIN3, SEL1L3, PGK1, TMA7, CLPTM1L, EEF1B2, FDFT1, LPP, SUPT4H1, BZW1, TPRKB, PECAM1, KIF23, ARF6, DAD1, RGS12, BPNT1, NAA38, RPS2, RBM42, IMP4, KATNAL1, MT-ND4L, CEP57, EIF3F, RACK1, TMEM106C, AURKB, CKAP4, WDR1, SRSF10, CD274, ASB2, ZNF608, RPL10, SDC1, CENPU, CALM3, ENO1, PARP1, PRKD3, SELL, ORC6, IFI27, FIBP, RHOA, RPS21, RAN, FCRL1, SEC13, CHCHD1, CIRBP, OAZ1, SH3BP2, SEC24D, PTPRK, SLC9A7, PRC1, POLR1D, LYRM4, URM1, PRDM1, ILF2, MANEA, RAD9A, RGS22, PDIA3, CLTC, POLD4, CRIP2, RNASE6, HS2ST1, PELI1, NUCKS1, ABCA6, EIF3K, ITGA6, LTA, MBP, RASGRP3, ZCCHC7, KLHL14, TXNDC5, NUCB2, IDH2, NDUFS6, DCUN1D5, CASP1, DUT, ZWINT, CDK2AP2, TMED10, AP1S2, WDR76, MID1IP1, FKBP4, ADGRG5, PSMD8, TUBG1, POU2AF1, SNX8, SARNP, NDUFS8, LMAN2, ADSL, ARPC2, TXN2, TMSB10, IFT25, RRAS2, BRI3BP, ATP5IF1, CCR3, PLAAT2, PRKCD, ABCB4, ARPC5L, TRAPPC5, EED, LSM4, CD72, ATXN10, TPST2, SMC2, SEPTIN1, LSM7, ZNF593, BLNK, LYST, PHB2, CYB5R3, ADA, ATP5F1A, OASL, RAC1, GCHFR, MT-ATP6, KDELR1, PSMA5, RTCA, FTSJ1, FLI1, PAG1, SRPRA, EEF1G, MAP2K6, APOBEC3B, EIF3I, TMEM131L, BAG3, CCT2, RANBP1, IFNAR1, SERBP1, NCF1, PLK1, TMBIM6, EIF3L, TKT, DUSP23, MARCHF3, CD2BP2, RAP1A, FAM111B, MEF2C, FERMT3, C12orf75, RPL4, RPL7, SLC1A4, SEC62, BFSP2, RBM3, TMED2, ABLIM1, SNRPD3, PLCG2, PSMD6, MCTP2, NDUFB10, CCPG1, DAZAP1, DPM3, KDELR2, ENY2, PRCP, RBCK1, UQCRC2, TERF2, RTN3, RIGI, GAS6, TRAF1, DHFR, HLA-DOB, PDCD1LG2, SNX22, TACC3, MGAT2, MYL6B, CLDND1, HCLS1, TMPO, OS9, MND1, WARS2, SLC25A5, DCAF7, PPM1G, DLGAP5, SRP9, ADD1, CAPZA1, ANP32A, QRSL1, SNIP1, STAC3, PTMA, LMO2, BARD1, CCNI, BCAR3, TAF1D, RGS17, TCL1A, UBE2L3, NXPE3, RIPOR2, FAM3C, MACROH2A1, RASSF6, PRPSAP2, PTRHD1, KRTCAP2, RPL18A, GPRC5D, SPAG4, ASPM, SRI, MESD, PHF19, MRPS15, ANAPC16, ABHD5, RASGRP2, METAP2, MT-CO1, E2F5, NDUFAB1, NEDD8, CPEB4, RBBP7, RPS13, PREB, SYNE1, MTERF4, SDHD, NOP10, TOMM5, RNF141, IKZF1, ARPC1B, HLA-DMB, PABPC4, IFNGR2, NBPF26, PSMA2, CDCA8, ATAD2, GMPPA, HNRNPA3, RALGPS2, CD53, MRPS34, SNAP23, H2BC3, RANBP2, LTB, ST6GALNAC4, ITM2B, LTA4H, RFC2, HYOU1, CISD2, UBA2, APEX1, USO1, IL6R, CAMK2D, CD81, CAP1, CFLAR, ETFB, POLR3K, RPS24, PSMA3, NUSAP1, PIK3IP1, RPLP2, TRAF3IP3, KMO, TCTN1, EGR3, TUBB, TALDO1, H4C8, ROMO1, H3-3A, AHNAK, YWHAE, HNRNPA1, GTF2E2, TOMM7, PLD3, SETDB2, SLC35B1, TNFRSF1B, PGAM1, PAIP2, PPP4C, MYO1E, RPS4X, SIT1, RPS15A, ESD
Column: 41467_2021_21043_MOESM5_ESM.xlsx-SD_2-2-Unnamed_5
Caption: T and NK cell populations. We grouped all 141,875 T and NK cells into 3**2**  Supplementary Data 2

Genes (38): RELB, ETV3, KDM2B, ATF3, JUN, ZEB1, NR4A3, ATF5, ATF4, SOX4, BHLHE40, CREM, ETV6, NR4A1, REL, HMGA1, REPIN1, KLF6, THAP2, IRF1, NFKB2, IRF8, ZNF296, HMGN3, IRF4, NFAT5, NR4A2, ZNF267, BMAL2, CSRNP1, GPBP1, TRAFD1, MAFF, HIVEP1, ZBTB10, ZBTB38, PLAGL1, NFKB1
Column: 41467_2021_21043_MOESM8_ESM.xlsx-Supplementary_Data_5-Supplementary_Data_5_Transcription_factors_regulatory_network_in_LAMP3_DCs
Caption: regulons associated with transcription factors and signalling molecules in DC_C3_LAMP3 using ARACNe (Supplementary Data **5**)  Supplementary Data 5

Paper: PMC7854640 (part 1 of 3)
